Paper: PMC9742607
Gene lists read by software from the paper's tables and supplementary files (Rummagene). Names were converted to human gene symbols, whatever the organism studied; row order is not kept.

Column: fped-10-1053965.pdf-1-ROCK1
Genes (8): CLDN8, MNX1, NDP, NFIA, SIRT1, RIPK1, LGALS3, FOXA1

Column: fped-10-1053965.pdf-4-RCOK1
Genes (5): MNX1, SIRT1, FOXA1, RIPK1, NFIA
